Paper: PMC7248869
Source: Rummagene, which extracts columns of genes from supplementary tables. Genes are given as human symbols even where the study used another organism, and not in the table's order.

Column: molecules-25-02113.nxml--Unnamed_0
Caption: g L−1h−1, and maximum productivity of 14.67 g L−1h−1. Comparing batches B1 and B2 (**Table 1**)  Main results obtained from the different fermentation processes with Bacillus coagulans A166. The values were obtained through the mass balance calculationsB1B2C1C2C3C4C5C6
Genes (6): C2, C3, C4A, C5, C6, PLEKHM1
